Paper: PMC9427938
Source: Rummagene, which extracts columns of genes from supplementary tables. Genes are given as human symbols even where the study used another organism, and not in the table's order.

Column: 41598_2022_Article_18733.nxml--Covariates
Caption: and a naïve Bayes model, to predict the dichotomized methylation profiles for the remaining 1**2**  Baseline characteristics between 450k-based HM/IM and LM and unadjusted logistic regression to predict 450k-based HM/IM as compared with 450k-based LM for each parameter in the training datasetAgeHbFPlateletsMonosomy 7CBLPTPN11NF1NRASKRAS
Genes (5): NF1, CBL, KRAS, NRAS, PTPN11
